Gene lists read by software from the paper's tables and supplementary files (Rummagene). Names were converted to human gene symbols, whatever the organism studied; row order is not kept.

Genes (47): ATP6V1A, NCAM1, CAMK2B, CLTC, CKB, NDUFA6, TUBB2A, PDHA1, PACSIN1, SFXN3, RAC1, UBB, VAMP3, MDH2, PA2G4, GOT1, GNB2, HOMER1, NCALD, GNB1, SNAP91, PPP2R1A, GLUL, SLC25A5, CAMK2A, MTCH2, TPI1, UBA1, ENO2, SRCIN1, DLGAP3, RAB5A, ATP6V0A1, CBR1, RALA, CAMK2G, PGK1, ABAT, PKM, VAMP2, NDUFS7, EIF4H, CALM1, SYN1, COX6C, MACF1, NEGR1
Column: 41398_2020_1026_MOESM3_ESM.xlsx-Synaptosomes-Gene_Name
Caption: Supplemental Table 2

Genes (36): TUBB, EHD3, VAMP2, PYGM, INA, SLC25A4, HSPD1, VAMP1, RAP1B, PHYHIP, MAP1B, DLGAP1, ACLY, SNAP91, AHCYL1, CAP2, IQCH, RPS3A, RAB11B, ACTN2, RPL24, RPS7, PSAT1, ABI1, RPS8, ATP6V1D, PHB2, CLTC, GNPDA1, RPH3A, RAC3, TUBB4A, ANK2, SDF2, ARPC4, RAC1
Column: 41398_2020_1026_MOESM3_ESM.xlsx-Cytosolic-Gene_Name
Caption: Supplemental Table 2

Paper: PMC7547694
